Paper: PMC11736248
Source: Rummagene, which extracts columns of genes from supplementary tables. Genes are given as human symbols even where the study used another organism, and not in the table's order.

Column: ol-29-03-14874.nxml-Table_II-Unnamed_0
Genes (18): BLM, ATR, ATM, BRCA1, ATRX, FANCA, RAD50, BAP1, BARD1, FANCF, PALB2, RAD51B, ARID1B, WRN, BRCA2, ARID1A, CHEK2, BRIP1

Column: Supplementary_Data3.xlsx-TFK-1-Unnamed_5
Genes (9): PALB2, BRCA2, FANCA, BAP1, BRIP1, WRN, ATM, ATR, BARD1

Column: Supplementary_Data3.xlsx-HuH-28-Gene_name
Genes (11): WRN, ARID1A, ATRX, BRCA2, ARID1B, BRIP1, BLM, BARD1, ATM, ATR, FANCA

Column: Supplementary_Data3.xlsx-SiSP-K01-Gene_name
Genes (11): WRN, BRCA2, ARID1B, BARD1, PALB2, ARID1A, ATRX, RAD51B, BRCA1, ATM, ATR

Column: Supplementary_Data3.xlsx-SiSP-K05-Gene_name
Genes (15): CHEK2, ARID1B, BRCA2, PALB2, FANCA, BRIP1, RAD51B, WRN, BRCA1, RAD50, FANCF, ARID1A, ATRX, BLM, ATR
